Paper: PMC7593552 (part 2 of 2)
Source: Rummagene, which extracts columns of genes from supplementary tables. Genes are given as human symbols even where the study used another organism, and not in the table's order.

Column: Table_7.xlsx-LCAT_18vsCn_deg_down-Unnamed_12
Caption: mitochondrion disassembly, protein polyubiquitination, and vacuole organization ( Figure 4A , Tables S6 , **S7**)  Click here for additional data file
Genes (2258): ABCA10 ABCA2 ABCA3 ABCA5 ABCA7 ABCD1 ABCD2 ABHD15 ABHD5 ABHD8 ABI3 ACADVL ACAP1 ACAT2 ACBD4 ACER3 ACKR2 ACKR3 ACOT13 ACRBP ACSF2 ACSL3 ACSL5 ACSL6 ACTG2 ACTL6B ACTMAP ACTN3 ACTR3B ACVR1 ACYP1 ADAM11 ADAM19 ADAMTS10 ADAMTS13 ADAMTS7 ADAP1 ADAT3 ADCK5 ADCY10 ADCY4 ADCY7 ADGRA2 ADGRB2 ADGRL1 ADORA1 ADPRHL1 ADSS1 AFAP1L2 AGBL2 AGER AGFG2 AGRN AHDC1 AHI1 AHNAK AIDA AIFM2 AJM1 AK1 AK7 AK9 AKAP3 AKAP5 AKR1C3 AKT3 AKTIP ALDH2 ALDH3B1 ALDOB ALG10B ALKBH6 ALOX12 ALPK1 ALPK3 ALS2CL AMH AMOT AMPD3 AMT AMY2B ANKDD1B ANKEF1 ANKRD23 ANKRD24 ANKRD34A ANKRD42 ANKRD46 ANKRD6 ANKRD9 ANKS3 ANKZF1 ANO8 ANO9 ANXA9 AOC2 AOC3 AP3B2 APAF1 APBA3 APBB1 APBB3 APLF APLP1 APOBEC3C APOBEC3F APOBEC3G APOL3 APOLD1 APTX ARAP3 ARHGAP27 ARHGAP33 ARHGAP40 ARHGAP9 ARHGEF16 ARHGEF17 ARHGEF19 ARHGEF37 ARHGEF39 ARHGEF4 ARHGEF40 ARHGEF9 ARL13B ARL6IP6 ARMC12 ARMH1 ARR3 ARRDC4 ARSA ARSK ARV1 ARVCF ASAP2 ASAP3 ASB16 ASB2 ASCC1 ASCL5 ASF1B ASGR1 ASIC3 ASNS ASPDH ASPRV1 ATG10 ATG16L2 ATG4C ATL1 ATM ATP10A ATP10D ATP13A4 ATP23 ATP2A1 ATP2B3 ATP2C2 ATP6V1G2 ATP7B ATP8B3 ATRIP ATXN1 AURKB AVPR2 AZIN2 B3GALT9 B3GNT9 B4GALNT1 B4GALNT4 B4GALT6 BACE2 BAIAP2 BANP BATF BBS10 BBS12 BBS7 BCAM BCAP29 BCDIN3D BCL2L10 BCL2L13 BCL2L2 BCL3 BCL7C BCL9L BCO2 BCORL1 BEND7 BEST1 BET1 BICDL1 BIRC3 BIVM BKGD BLM BLOC1S5 BLVRB BMF BMP1 BMP4 BOC BRCA1 BRCA2 BRICD5 BRIP1 BRME1 BTAF1 BTBD19 BTBD8 BTG2 BTG3 BTK BTN3A3 C11orf16 C11orf21 C11orf24 C14orf93 C15orf40 C16orf86 C17orf100 C17orf107 C18orf54 C19orf67 C1QL1 C1QTNF4 C1QTNF6 C1R C1RL C1orf162 C1orf216 C1orf74 C2 C20orf203 C20orf204 C20orf96 C21orf58 C2CD4C C2orf42 C2orf66 C2orf92 C3orf18 C4A C5orf34 C8G C9orf40 CA13 CA7 CABCOCO1 CABP4 CABYR CACNA1A CACNA1C CACNA1D CACNA1G CACNA2D2 CACNB1 CACNB2 CACNB3 CALB1 CALB2 CALCOCO1 CALML6 CAMSAP3 CAMTA2 CAPN12 CAPN14 CAPN3 CAPRIN2 CAPS CAPS2 CARD14 CARD8 CARF CARNS1 CASKIN2 CASP3 CASP8AP2 CATSPER2 CATSPERE CATSPERG CBARP CBLN3 CBR4 CBS CC2D1A CCDC121 CCDC125 CCDC126 CCDC136 CCDC14 CCDC146 CCDC15 CCDC157 CCDC17 CCDC18 CCDC183 CCDC200 CCDC24 CCDC30 CCDC57 CCDC62 CCDC74A CCDC74B CCDC81 CCDC9B CCHCR1 CCL25 CCND2 CCNF CCR5 CCR7 CCR9 CCS CCT6B CD109 CD248 CD27 CD300LG CD70 CD72 CD83 CD8A CDC42BPG CDC7 CDCA3 CDH23 CDH24 CDHR2 CDK1 CDK2 CDK5R2 CDKL3 CDNF CEACAM1 CEACAM19 CEACAM21 CEBPE CEL CELSR1 CELSR2 CEMIP2 CEND1 CENPT CEP126 CEP152 CEP164 CEP170B CEP19 CEP43 CEP57L1 CEPT1 CERCAM CETN3 CFAP119 CFAP20DC CFAP251 CFAP43 CFAP44 CFAP53 CFAP70 CFAP73 CFAP92 CFAP99 CGREF1 CHAC1 CHD3 CHDH CHI3L2 CHORDC1 CHRNE CHST1 CHST6 CHTF18 CHTF8 CIAO3 CIART CIITA CILP CIMAP1B CIMIP2B CIMIP2C CIPC CKB CKMT2 CLCF1 CLCN2 CLCN3 CLDN12 CLDN15 CLDN5 CLDN9 CLDND2 CLEC11A CLEC18B CLEC2D CLGN CLHC1 CLIC5 CLK1 CLK3 CLSTN3 CLTCL1 CLUL1 CMTM1 CMTM2 CMTM4 CMYA5 CNGA4 CNIH4 CNN3 CNNM3 CNTNAP1 COA5 COG4 COL6A1 COL6A2 COL7A1 COMTD1 COPZ2 COQ10A COQ8B COQ9 CORO1B CORT CPEB2 CPEB3 CPLANE1 CPLANE2 CPNE1 CPNE2 CPT1B CPT1C CRACR2B CRAT CRB3 CREB3L3 CREB3L4 CREBL2 CRELD1 CRIP2 CRIP3 CRMP1 CROT CRPPA CRY1 CRYAB CRYBG2 CRYGS CRYZ CSAD CSKMT CSPG5 CTDSP1 CTDSPL CTNNAL1 CTSK CTSV CTSW CTTNBP2NL CUL7 CYB5D2 CYB5R5 CYBC1 CYBRD1 CYLD CYP1A1 CYP1B1 CYP26B1 CYP2D6 CYP2S1 CYP39A1 CYP46A1 CYP4V2 CYSRT1 CYTH4 D2HGDH DAPK1 DBF4B DBH DBNDD1 DCAF4L1 DCBLD1 DCBLD2 DCDC2B DCPH1 DCST1 DCST2 DCUN1D4 DDB2 DDIT4 DDTL DDX25 DEDD2 DEF8 DENND2B DENND2D DENND5B DENND6B DEPDC5 DHFR2 DHRS1 DHRS3 DHRS4L2 DHX34 DHX58 DIO1 DIP2A DISP1 DISP2 DIXDC1 DLG2 DLG3 DLG4 DLG5 DLGAP5 DLK2 DLX4 DMBX1 DMC1 DMXL2 DNAAF11 DNAAF8 DNAH1 DNAH10 DNAH11 DNAH12 DNAI4 DNAJA1 DNAJA4 DNAJB1 DNAJB13 DNAJB4 DNAJC28 DNASE1 DNASE1L2 DNHD1 DNM1 DNMT3B DOC2A DOK2 DONSON DPEP2 DPF1 DPH5 DPY19L1 DPYS DPYSL2 DPYSL5 DRAM2 DRAXIN DRC10 DRC2 DRC5 DRC9 DRD2 DRICH1 DRP2 DSE DSN1 DTNA DTWD1 DTX4 DUOX1 DUOX2 DUOXA1 DUSP16 DUSP8 DYNC2I2 DYNLL1 DYNLL2 DZANK1 DZIP3 E2F2 E2F8 EAF2 EBF2 EBF4 EED EEF1AKMT3 EFCAB11 EFCAB12 EFCAB13 EFEMP2 EFNA1 EGFL7 EGR3 EHBP1L1 EIF2B4 EIF4E3 ELF4 ELFN2 ELMOD3 ELOVL2 ELOVL6 EME1 EMILIN1 EML2 EML3 EMP2 EMX1 ENG ENKD1 ENO3 ENPP3 ENTPD5 EOGT EOMES EPAS1 EPB41L1 EPHA1 EPN3 ERCC4 ERMARD ERVH48-1 ESCO2 ESPL1 ESRRB ESYT3 ETFBKMT ETNK1 ETV6 EVA1B EVA1C EXO1 EXTL2 EYA3 EZH2 F12 FAAP24 FADS2 FADS3 FAM111A FAM131A FAM131B FAM13A FAM151B FAM161A FAM167B FAM168A FAM186A FAM186B FAM193B FAM227A FAM227B FAM53A FAM76A FAM78A FAM78B FANCA FANCI FASTKD1 FBF1 FBLL1 FBLN1 FBN3 FBXL22 FBXL4 FBXO10 FBXO15 FBXO24 FBXO4 FBXO43 FBXO44 FBXO46 FBXO48 FBXW10 FCER1G FCGBP FCHO1 FCHSD1 FCSK FDXR FERMT2 FGD4 FGF11 FGF9 FGFR3 FGFR4 FHL2 FHL3 FILIP1 FIMP1 FIRRM FKBP10 FKBP5 FKBP8 FKBP9 FLNC FLRT1 FLT3LG FLYWCH1 FMNL3 FN3K FNDC11 FNDC5 FOSB FOSL2 FOXA3 FOXD2 FOXD4L1 FOXH1 FOXN4 FOXO6 FPGT FRMD4A FRMD5 FSCN2 FSCN3 FSD1 FSD1L FSTL1 FSTL3 FUT2 FUT3 GAA GABBR1 GABPB2 GAL3ST4 GALE GALK1 GALNT3 GALNT8 GATM GBA2 GBP2 GBP5 GCH1 GCNA GDF11 GDF7 GDF9 GDPD1 GDPD3 GDPD5 GDPGP1 GEMIN6 GFRA3 GHDC GIMAP2 GIMAP7 GIN1 GINS1 GIPR GJA3 GJC1 GK GKAP1 GLB1L GLCCI1 GLI1 GLI3 GLI4 GLIS2 GMNN GNB3 GNGT2 GNMT GNRH1 GOLGA1 GOLGA7B GOLGA8B GOLGA8O GOLGA8Q GOLPH3L GPAT3 GPC1 GPC2 GPD1 GPNMB GPR132 GPR137 GPR137C GPR152 GPR153 GPR161 GPR162 GPR174 GPR18 GPR180 GPR35 GPR4 GPR61 GPR68 GPR83 GPRASP1 GPRASP3 GPSM1 GRAMD1C GRAP2 GREB1 GREB1L GRIN2D GRK4 GRM2 GSDMB GSN GSTCD GSTM2 GSTM3 GSTO2 GSX1 GUCA1B GUCY1B1 GVQW3 H1-4 H1-5 H3C6 H3C8 HABP4 HAPLN2 HAPLN3 HARBI1 HAS3 HAUS1 HAUS5 HCAR3 HCN3 HDAC11 HDAC6 HEATR5A HEBP2 HELB HELLS HEMK1 HERC3 HERC4 HESX1 HEXIM2 HEY1 HFE HGSNAT HHIPL1 HIC1 HIF1AN HIVEP2 HIVEP3 HLA-DMA HLA-DMB HLA-F HLF HMGCL HMX2 HOMER2 HOMEZ HOOK2 HOOK3 HOXA13 HOXB13 HOXB4 HOXC10 HOXC11 HPCA HRH1 HSD11B1L HSD17B1 HSD17B6 HSD17B7 HSDL2 HSF2BP HSF4 HSPA12A HSPA4L HSPG2 HSPH1 HYAL1 HYCC2 HYKK ICAM5 ID1 ID3 IDH1 IDI1 IFFO1 IFI27 IFI27L1 IFI27L2 IFIT1 IFT25 IFT27 IFT38 IFT46 IFT70A IFT81 IGF1R IGF2BP2 IGFBP4 IGFBP6 IGIP IGLON5 IKZF3 IKZF4 IL10RB IL11RA IL17B IL17RC IL21R IL26 IL2RB IL4I1 IL9R IMPG2 INCA1 INF2 INHBC INO80E INPP5D INPPL1 INTS13 INTS3 INTS6L INTS8 IPO13 IQCC IQCN IQGAP3 IRAG2 IRAK2 IRAK3 IRAK4 IRF1 IRF2 IRF3 IRF7 IRF9 ITGA1 ITGA10 ITGA2B ITGA5 ITGA7 ITGAV ITGB3BP ITGB4 ITIH3 JADE2 JADE3 JAG2 JAM2 JAZF1 JCAD JDP2 JMJD7-PLA2G4B JRKL JUN KANK1 KANK2 KANK3 KANTR KAT2A KAT2B KATNAL1 KATNAL2 KAZALD1 KBTBD13 KBTBD3 KCNA2 KCNAB3 KCNC1 KCNC3 KCNC4 KCND1 KCNIP2 KCNJ10 KCNK17 KCNQ3 KCTD11 KCTD15 KCTD19 KCTD21 KCTD6 KCTD7 KHDC3L KHDC4 KHK KIAA0040 KIAA0319L KIAA0513 KIAA0753 KIF21A KIF5A KIF7 KIFC1 KIFC2 KIT KLC2 KLC4 KLF10 KLF9 KLHDC1 KLHL22 KLHL23 KLHL3 KLHL31 KLHL32 KLHL7 KLKB1 KLLN KLRG1 KMT5C KRABD2 KRABD5 KRCC1 KREMEN2 KRT72 KRT74 KRTAP5-1 KRTCAP3 KYAT1 LAMA5 LAMB3 LARGE2 LARP6 LAT2 LAX1 LBH LBX2 LCA5 LCA5L LCAT LCN12 LDAH LDB3 LDLR LDLRAD3 LEAP2 LENG9 LEPROT LETM2 LETMD1 LGALS1 LGALS4 LGALS9B LGALS9C LGI4 LGR4 LHX1 LILRA6 LILRB3 LIMA1 LIMK2 LIN28A LINGO4 LMAN2L LMF2 LMLN LMNTD2 LMOD1 LMTK1 LMTK3 LNPK LONRF1 LOXL3 LPAR2 LPAR5 LPCAT4 LRIF1 LRP11 LRR1 LRRC10B LRRC17 LRRC20 LRRC36 LRRC37A3 LRRC45 LRRC46 LRRC56 LRRC63 LRRC66 LRRC75A LRRC75B LRRIQ3 LRTM3 LSMEM1 LSP1 LSR LST1 LTA LTB LTB4R LTBP3 LTBP4 LTK LVRN LY6G5C LY6G6C LY75 LYG1 LYG2 LYL1 LYPLAL1 LYST LZTFL1 LZTS2 MADCAM1 MAF MAGED4B MAGIX MAJIN MAK MAMLD1 MAMSTR MAP2K6 MAP3K12 MAP3K5 MAP4K1 MAP4K2 MAP7 MAPDA MAPK11 MAPK13 MAPK15 MAPK8IP1 MAPK8IP2 MAPK8IP3 MAST1 MAST2 MAST3 MAST4 MASTL MATCAP1 MBOAT2 MC1R MCEE MCEMP1 MCF2 MCM8 MDGA1 MDH1B MEAK7 MED18 MED20 MED31 MED7 MEFV MEGF8 MEI1 MELK METTL15 METTL25B METTL4 MFAP1 MFSD2B MGME1 MIB1 MICA MICAL2 MICALL2 MIEF2 MINDY1 MINDY2 MISP3 MKS1 MLLT3 MLN MLXIPL MMP14 MMP23B MMP24 MMP25 MMP28 MN1 MND1 MNMIP1 MNX1 MOB3C MON1A MORC4 MORN1 MOSPD2 MPL MPP2 MR1 MRC2 MRNIP MROH6 MROH7 MROH8 MRPS31 MSANTD2 MSH5 MSLN MSMB MST1 MST1R MSTN MTCL2 MTERF3 MTHFSD MTIF3 MTMR11 MTRF1 MUC20 MUC4 MUTYH MVK MXRA7 MXRA8 MYBL1 MYCBPAP MYH11 MYH15 MYL9 MYLK MYO15A MYO18A MYO1A MYO1C MYO1E MYO1F MYO7B MYOM1 MYORG MYRF MYT1 NAALAD2 NAB1 NAB2 NABP1 NACC2 NAGK NAGS NANOS3 NAPEPLD NAPSA NBEAL1 NBEAL2 NBL1 NBPF8 NCAPG NCKIPSD NCOA7 NCR2 NDC80 NDUFAF1 NDUFB1 NDUFV3 NECAB3 NEDD1 NEIL3 NEK11 NEURL1B NEUROD2 NFAM1 NFATC4 NFE2L2 NFKB2 NFKBID NFKBIL1 NFS1 NHLH1 NHLRC4 NIBAN2 NIT1 NKIRAS1 NKPD1 NKX3-2 NLGN2 NLRC3 NLRP1 NLRP6 NMNAT1 NNAT NOL12 NOL3 NOL4L NOSTRIN NOTUM NOXRED1 NPAS4 NPHP1 NPHP3 NPIPB15 NPIPB4 NPR2 NPW NQO2 NR1H3 NR3C1 NR4A1 NR5A1 NR6A1 NRBP2 NRCAM NRGN NRM NRXN2 NSMCE2 NSUN6 NT5DC2 NT5M NTAN1 NTN3 NTN5 NTNG2 NTSR1 NUDT17 NUDT6 NUP210L NUP43 NWD1 NYAP1 OAS3 OBSCN OBSL1 OCLN ODAD1 ODAD3 ODAPH OGDHL OGG1 OLFM2 OMA1 ONECUT1 ONECUT2 OPN3 OPRL1 OR2H2 OR5B2 OR5B21 ORM1 ORM2 OSCAR OTOF OTUD7A OTULINL OVOL1 OVOL3 OXSM OXTR P2RX1 PAAF1 PABIR3 PABPC1L PACSIN3 PAFAH2 PAIP2B PALM PAM16 PAN2 PANK1 PANO1 PANX2 PAOX PAQR8 PARD6G PARP10 PARP3 PARS2 PASK PBX3 PCBP4 PCDH9 PCDHGA1 PCK2 PCOLCE PCP2 PCSK4 PCSK6 PCTP PCYOX1L PDE1B PDE6G PDLIM7 PDX1 PDZD4 PDZD7 PEA15 PEAK1 PELI3 PER3 PEX39 PEX6 PFKFB1 PFKFB4 PFN4 PGAP6 PGBD4 PGBD5 PGGHG PGLYRP2 PGPEP1 PHACTR3 PHETA1 PHETA2 PHF1 PHF21A PHF24 PHKG2 PHLDA1 PHLDB1 PHLDB2 PHOSPHO1 PHYHD1 PIANP PIDD1 PIF1 PIGP PIGV PIGZ PIK3R3 PINLYP PITPNM3 PJVK PKD2L1 PKIB PKMYT1 PKP4 PLA2G4C PLAAT4 PLAC8 PLAC8L1 PLAGL1 PLCB2 PLCB3 PLCXD1 PLD4 PLEKHA6 PLEKHA7 PLEKHG2 PLEKHG5 PLEKHG6 PLEKHH1 PLEKHH2 PLEKHH3 PLEKHO2 PLIN1 PLOD3 PLXNA3 PLXNB3 PMEL PMM1 PNLDC1 PNMA3 PNPLA3 PNPLA7 PNPO POLD3 POLD4 POLE2 POLH POLI POLN POLQ POMT2 POPDC1 POU2F2 POU3F2 POU6F1 PPARD PPEF1 PPEF2 PPFIA4 PPIL3 PPL PPOX PPP1R10 PPP1R12B PPP1R1C PPP1R21 PPP1R3E PPP2R5B PPWD1 PRAM1 PRCD PRDM15 PRDM6 PRICKLE4 PRIM1 PRIMPOL PRKAA2 PRKCG PRKCZ PROC PROCA1 PROM2 PROX1 PRR29 PRR33 PRRT1 PRRT2 PRRT4 PRSS16 PRSS27 PRSS53 PRSS57 PRX PSD PSMC3IP PSMG3 PSPH PSPN PSRC1 PTCD2 PTCH1 PTCH2 PTGR2 PTK7 PTPN22 PTPRF PTPRJ PURA PURG PYROXD2 QPRT QRICH2 R3HCC1L RAB23 RAB26 RAB27A RAB2B RAB30 RAB33A RAB36 RAB37 RAB3B RAB3IP RAB40A RAB42 RAB4B RAB6B RABGEF1 RABL2A RAC3 RACGAP1 RAD52 RAD54L RADIL RAPGEF3 RARG RASAL1 RASD2 RASGRF2 RASGRP2 RASGRP4 RASIP1 RASL10A RASL10B RASSF2 RASSF4 RASSF7 RBM14 RBM20 RBM45 RBM4B RBPMS2 RCAN1 RCBTB2 RCCD1 RCN3 RDH13 RDH5 RDM1 RDX RECQL4 RECQL5 REELD1 REM2 RETN RETSAT RFPL2 RFX1 RFX2 RFX3 RGL2 RGP1 RGPD1 RGPD3 RGS14 RGS22 RGS3 RGS5 RGS9 RGS9BP RHBDD1 RHBDF2 RHBDL3 RHCG RHO RHOBTB2 RHOC RIBC2 RIDA RILP RILPL1 RIN1 RIPOR1 RLIG1 RMI1 RMI2 RNF112 RNF146 RNF151 RNF157 RNF166 RNF170 RNF208 RNF212B RNF215 RNF32 RNFT1 RNFT2 ROBO3 ROGDI RORC RPAP2 RPE RPP25L RPP30 RRAS RRM2 RSAD2 RSKR RSPH3 RSRP1 RTBDN RTL3 RUMY1 RUMY4 RWDD2A RWDD2B RYR1 S100A1 S100A3 S100A4 S100PBP SACK1E SACK1F SACK1H SACM1L SAMD1 SAMD10 SAMD11 SAMD4A SANBR SAPCD1 SAR1B SAT1 SATB2 SAXO1 SAXO2 SAXO6 SCG2 SCG5 SCN3B SCN5A SCNN1A SCNN1D SCRN2 SCRT1 SCUBE1 SCUBE3 SCYL3 SDCCAG8 SDHAF4 SEC14L1 SEC22A SEC31B SEMA3B SEMA4G SEMA6C SEMA7A SENP1 SERAC1 SERGEF SERPINE3 SERPINF2 SERPINH1 SERPINI1 SESN1 SESN3 SFXN5 SGK2 SGSM1 SGSM2 SH2B1 SH2D3C SH2D6 SH3BGR SH3BP1 SH3GL3 SH3RF1 SHANK1 SHISA4 SHISA7 SHOC1 SHOX2 SIGIRR SIGLEC10 SIGLEC16 SIPA1 SIRPA SIRPB1 SIRT3 SIRT4 SIRT5 SIX5 SKA1 SKIDA1 SKP2 SLAMF6 SLC11A1 SLC12A4 SLC12A5 SLC12A6 SLC13A4 SLC14A1 SLC15A2 SLC16A11 SLC16A13 SLC16A3 SLC16A4 SLC22A17 SLC22A23 SLC22A5 SLC25A1 SLC25A12 SLC25A19 SLC25A20 SLC25A23 SLC25A27 SLC25A30 SLC25A34 SLC25A35 SLC25A41 SLC25A42 SLC25A45 SLC26A6 SLC26A7 SLC26A8 SLC27A1 SLC27A3 SLC29A2 SLC2A11 SLC2A4RG SLC30A3 SLC30A4 SLC30A5 SLC34A2 SLC34A3 SLC35A1 SLC37A2 SLC38A3 SLC43A1 SLC45A2 SLC49A3 SLC4A2 SLC4A8 SLC4A9 SLC50A1 SLC51A SLC5A2 SLC5A3 SLC60A2 SLC67A1 SLC6A12 SLC6A13 SLC6A20 SLC7A8 SLC7A9 SLC8A2 SLC8A3 SLC9A3 SLC9A5 SLCO2A1 SLF1 SLF2 SLFN5 SLX4 SLX4IP SMAD9 SMARCAL1 SMC1B SMIM10L2A SMIM14 SMIM22 SMKR1 SMPD3 SMTN SMUG1 SMYD4 SNAI3 SNPH SNTA1 SNTB2 SNX16 SNX27 SNX33 SOAT2 SOBP SOCS2 SOSTDC1 SOX11 SP7 SPACA6 SPAG4 SPAG6 SPARC SPATA20 SPATA24 SPATA31H1 SPATA33 SPATA6 SPATA7 SPATS2L SPC25 SPDL1 SPDYA SPEG SPG7 SPIB SPIN4 SPIRE1 SPIRE2 SPMIP4 SPMIP6 SPNS2 SPOCD1 SPOCK2 SPPL2B SPRED3 SPRYD7 SPSB2 SPSB4 SPTB SPTBN2 SPTBN4 SPTBN5 SQLE SQSTM1 SRCIN1 SREBF1 SREBF2 SRGN SRMS SSC5D SSH3 SSTR2 ST3GAL2 ST3GAL6 ST6GAL1 ST6GALNAC3 ST7L STAC STAC3 STAG3 STARD4 STARD5 STARD8 STAT2 STAT4 STIM2 STK36 STK38 STKLD1 STOML1 STOX1 STOX2 STPG3 STRA6 STRADA STRC STRIP2 STX16 STX1A STX1B STXBP4 STYXL1 SULT1A3 SULT1A4 SUOX SUPT20H SUSD5 SV2A SWAP70 SWT1 SYNE4 SYNGAP1 SYNGR1 SYNGR3 SYNJ1 SYNJ2 SYNPO SYP SYT16 TAC3 TAF12 TAF6 TAFA2 TAGLN TAOK2 TARS2 TAS2R4 TAS2R5 TBC1D17 TBC1D2 TBC1D3G TBC1D3L TBC1D8B TBCK TBKBP1 TBX10 TBX6 TC2N TCAIM TCAP TCEA3 TCEANC2 TCF19 TCF7L1 TCHH TCP10L TCTN1 TDRD6 TDRKH TEAD3 TECPR2 TECTA TEP1 TESK1 TESMIN TEX22 TF TFAP2E TFB1M TFEB TGFA TGFB3 TGFBR3L TGM1 THAP2 THAP6 THAP8 THBS2 THBS3 THEM5 THNSL1 THRA THSD8 THY1 TICRR TIGD4 TIPE2 TJAP1 TJP3 TK1 TLCD1 TLCD3B TLCD4 TLE2 TLE6 TLL1 TLR5 TM7SF2 TMBIM1 TMC4 TMC6 TMCC2 TMCO6 TMED8 TMEM106A TMEM106C TMEM107 TMEM116 TMEM121 TMEM143 TMEM145 TMEM151A TMEM165 TMEM169 TMEM175 TMEM178A TMEM181 TMEM182 TMEM184A TMEM187 TMEM198 TMEM200B TMEM204 TMEM216 TMEM221 TMEM225B TMEM229B TMEM253 TMEM269 TMEM272 TMEM38A TMEM41B TMEM42 TMEM44 TMEM63A TMEM63B TMEM65 TMEM79 TMEM81 TMEM8B TMEM9 TMEM98 TMOD2 TMPRSS13 TMPRSS3 TMPRSS6 TMT1A TNFAIP2 TNFRSF12A TNFRSF13C TNFRSF14 TNFRSF25 TNFSF13 TNFSF4 TNK1 TNK2 TNNC1 TNNT3 TNS2 TNXB TOB2 TOGARAM2 TOP6BL TOR2A TP53I11 TP53I13 TP53INP1 TP53INP2 TPCN1 TPD52L1 TPM2 TPMT TPPP TPRA1 TPSG1 TRA2A TRABD2A TRAF1 TRAF2 TRAF3IP3 TRAPPC5 TRARG1 TRIM16 TRIM17 TRIM22 TRIM3 TRIM45 TRIM46 TRIM56 TRIM66 TRIM69 TRIM7 TRIM73 TRIOBP TRIP10 TRIQK TRMT1L TRMU TRPM4 TRPV1 TSC22D3 TSGA10 TSLP TSNAXIP1 TSPAN10 TSPAN11 TSPAN15 TSPAN32 TSPAN9 TSPOAP1 TTBK2 TTC23 TTC23L TTC24 TTC34 TTC38 TTC7A TTC9C TTLL3 TTLL7 TTYH1 TUBA3D TUBB3 TUBG2 TUT1 TXNDC15 TXNIP TYK2 TYMP TYRO3 TYSND1 UBA7 UBAP1L UBE2QL1 UBE2T UBE3B UCP3 UFSP1 ULBP2 UMODL1 UNC5C UNC5CL UNKL UPF3B UPK2 URGCP USO1 USP28 USP35 USP44 USP54 USP6 UST UTS2R UVSSA VAMP1 VAMP4 VANGL2 VEGFA VLDLR VMO1 VSIG10 VSIG10L VSX1 VWA3A VWA5B2 VWA7 WASHC3 WDCP WDHD1 WDR47 WDR53 WDR5B WDR86 WDR90 WHRN WNK3 WNK4 WNT2B WNT3 WNT5B WNT8A WNT8B WT1 WWC3 WWTR1 XCR1 XKR5 XPNPEP3 XYLT1 XYLT2 YBX2 YEATS2 YIPF1 YJEFN3 YJU2B YPEL3 ZBED8 ZBED8L ZBTB1 ZBTB12 ZBTB25 ZBTB32 ZBTB37 ZBTB46 ZBTB7B ZC3H4 ZC3H6 ZCCHC17 ZCCHC8 ZCCHC9 ZCWPW1 ZDHHC11 ZDHHC11B ZDHHC13 ZDHHC16 ZDHHC23 ZFHX2 ZFP14 ZFP2 ZFP41 ZFP62 ZFP90 ZFYVE19 ZFYVE28 ZGLP1 ZKSCAN3 ZKSCAN7 ZMAT1 ZMYND10 ZNF117 ZNF132 ZNF133 ZNF18 ZNF181 ZNF205 ZNF248 ZNF25 ZNF324B ZNF343 ZNF35 ZNF382 ZNF385A ZNF385C ZNF396 ZNF397 ZNF425 ZNF429 ZNF431 ZNF438 ZNF461 ZNF467 ZNF490 ZNF491 ZNF514 ZNF517 ZNF518A ZNF540 ZNF544 ZNF546 ZNF558 ZNF563 ZNF571 ZNF589 ZNF594 ZNF599 ZNF610 ZNF616 ZNF621 ZNF623 ZNF638 ZNF658 ZNF672 ZNF674 ZNF681 ZNF684 ZNF691 ZNF692 ZNF700 ZNF763 ZNF768 ZNF774 ZNF780B ZNF785 ZNF789 ZNF790 ZNF81 ZNF814 ZNF83 ZNF843 ZNF844 ZNF862 ZNF880 ZNF91 ZSCAN18 ZSCAN21 ZSCAN22 ZSCAN30 ZSCAN31 ZSWIM3 ZSWIM9 ZWINT ZYG11B
